Paper: PMC5859742
Gene lists read by software from the paper's tables and supplementary files (Rummagene). Names were converted to human gene symbols, whatever the organism studied; row order is not kept.

Column: 12906_2018_Article_2123.nxml--Target_genes
Caption: According to the bioinformatics prediction and references (Table **3**)  Target genes of different miRNAsCDK2SOX2STAT3MCL1CACNA2D1SALL4Bcl2
Genes (6): CACNA2D1, CDK2, MCL1, SALL4, SOX2, STAT3
